Paper: PMC10699009
Gene lists read by software from the paper's tables and supplementary files (Rummagene). Names were converted to human gene symbols, whatever the organism studied; row order is not kept.

Column: 40104_2023_948_MOESM9_ESM.xlsx-Sheet1-Unnamed_1
Caption: SCENIC analysis in the main cell types. As shown in the plot, we identified 5**9**  Additional file 9: Table S7. The target genes of HIF1A, SOX4, and FOXO1
Genes (73): LONP1, MARCKS, SMAD2, SCAP, TOX, CXXC5, ZXDC, PDE7B, SMAD7, SMS, ASB9, PTGR1, GADD45A, GKAP1, PLCB4, ARRDC4, ECE1, TTC36, PRKAG2, WNT5A, LRRC1, DACH1, RASL11B, SLC25A13, APPBP2, FITM2, FHOD3, MAP7D2, PRKAR2B, PHIP, GALNT13, TFRC, CEP55, ARHGAP6, ANGPT2, FNDC3B, STC1, DMXL2, FAM171B, SIK3, PAK1, TRIM2, KCNAB1, CKAP5, ITGA6, CKM, BBX, GRIA2, SRGN, APLP2, HK1, TLL2, ELOVL4, FST, SORT1, IGFBP2, RNF111, STMN1, SERPINE2, WNT5B, MYO10, ARHGAP22, CDKN1C, RUNX2, UBAP2L, NOVA1, VANGL1, EGLN1, EIF4G2, CTNND1, ELL2, GABARAPL1, ARFGEF1
